Paper: PMC10806268 (part 132 of 167)
Source: Rummagene, which extracts columns of genes from supplementary tables. Genes are given as human symbols even where the study used another organism, and not in the table's order.

Column: mmc5.xlsx-h_all_v2022_1_Hs_symbols-Unnamed_652
Genes (266): ACSL5, ACTL6B, ACVR2A, ADGRV1, ADIPOQ, ADTRP, AIDA, ANXA2, APBB2, APLP1, APOBEC3G, APOE, APP, AQP1, ARCN1, ARG1, ARL6, ATP1A1, ATP1B1, ATP1B2, ATP2B2, ATP2B4, ATP5PB, ATXN3, AVP, BAD, BANF1, BBOF1, BBS7, BCL2, BCL7A, BECN1, BECN2, BIRC3, BMP2, BNIP3L, BTK, BTN3A2, CAMLG, CAPN3, CAV1, CAV3, CCL13, CCL19, CCNA2, CD44, CD59, CD80, CEP57, CHMP3, CLCNKA, CPAP, CRACR2A, CRIPT, DIP2B, DISP3, DMRTC2, DSCAML1, DTNBP1, DYRK1B, EEFSEC, EHD4, EIF4E3, EIF6, EP400, ERBIN, EXOSC10, EXOSC5, FAM8A1, FFAR4, GHRL, GPR15LG, GPRASP3, GPRC5B, GRM4, GSTA2, GZMA, HAMP, HES1, HES3, HFE, HLA-DRB4, HLA-E, HLCS, HOXA11, HPGD, HSD17B6, HSP90B1, HTR2B, HTR3A, HTR6, IFNG, IGFBP2, IGFBP4, IL27, IL5, INHA, INO80, INS, IRAK1, IRF3, IRS1, ITGA5, ITGB1, ITPKB, ITSN1, ITSN2, KCNA1, KCNK2, KLF5, KLHL22, KLK7, KPNA2, KRT15, KRT6B, LMX1B, LRRC14, LYN, LYNX1, MAGEA3, MAP2K5, MAP3K15, MAP3K21, MED12, MFSD2A, MOCOS, MOCS2, MRPL12, MRPS34, MSN, MT3, MTA3, MX2, MYD88, MZB1, NAA25, NAA50, NAGLU, NCAPG2, NDUFAF5, NFE2, NFKBIB, NIBAN2, NLGN3, NOTCH2, NOVA1, NPC1L1, NR2F2, NRG1, NT5C1B, NTN1, OR3A3, ORAI2, PAX2, PAX6, PBK, PCM1, PDGFC, PF4, PGM2L1, PHF10, PIGB, PIN1, PINK1, PIP5K1A, PKD2, PLCD1, PLOD1, PLXNB1, PRELID3B, PRKAR1B, PRMT8, PROK2, PRRT1, PSEN1, PSMD12, PSMD2, PTPN11, RABGAP1L, RAG1, RANBP1, RASGRF1, RBBP6, RBM10, RBMX2, REEP4, RHOU, RNF4, RPLP1, RPP21, RPS6KA3, RTRAF, SCD, SCIN, SCN10A, SCT, SELENOP, SEPSECS, SERPINB7, SGPP1, SIM2, SIX6, SLAMF1, SLC15A3, SLC17A7, SLC30A4, SLC8A2, SMAD4, SMARCA4, SNU13, SNX1, SOHLH1, SP1, SPATA31C2, SPATC1L, SPECC1, SPTA1, SPTBN4, SS18L2, SSR1, STK11, STMN1, SVBP, TAOK3, TARS2, TAS2R9, TBK1, TENT5C, TET1, TEX11, TFAP4, TGFA, THNSL2, TICAM2, TLR4, TM6SF2, TMBIM1, TMEM63A, TMOD3, TNFSF18, TNXB, TOP3A, TPBG, TRIM23, TRIM41, TRPM5, TRPV6, TTLL7, TTN, TTPA, TUT1, UBA1, UBE3A, UEVLD, UPK1B, VAMP8, VIM, VPS72, WASF1, WNK4, YTHDF1, ZAP70, ZFP57, ZMIZ1, ZMIZ2, ZNF146

Column: mmc5.xlsx-h_all_v2022_1_Hs_symbols-Unnamed_653
Genes (267): ABHD17C, ACD, ACTL6A, ACTL8, ADGRV1, ADIPOR1, AKIP1, AKR1C3, ANKRA2, ANXA8L1, APH1A, APOO, AR, ARAF, ARG2, ARHGAP25, ARPC2, ARR3, ARRB2, ASXL2, ATP1B3, AXIN2, BAD, BCAR3, BCOR, BGLAP, BMP2, BMP8A, BNC1, BOK, BOLL, BPIFA1, BST1, CA12, CAB39, CALM2, CAMK2A, CAMK2N2, CBLN1, CCDC170, CCL14, CCL3, CCP110, CD320, CD86, CDC42SE1, CDC50A, CDH1, CDK5RAP1, CHD6, CHMP4A, CLPP, CPLX4, CTDP1, CX3CL1, DDX25, DDX39B, DEFB135, DMRTB1, DNAAF3, DRC9, ECE2, ECHDC2, EEF2K, EFHC2, ELFN1, F8A1, FBXL18, FBXW7, FEZ2, FOXP3, GAL3ST1, GPS2, GPSM3, GRM5, GSTM3, GUCY2F, GZMB, H3C13, HEG1, HESX1, HLA-DRB5, HLA-F, HLX, HNRNPM, HOMER1, HOXA13, HOXD3, HPN, HSD17B10, HSF1, HSPA1A, HSPG2, HTR6, HTR7, HTRA1, IAPP, IGF1R, IGFBP5, IGSF1, IL11, IL21, IL5RA, INHBA, INPP5A, IRAK2, ITGB2, ITGB3, ITGB8, JAK1, JUP, KCNA2, KCNA5, KCNIP4, KLF4, KMT5C, KPNA3, KRT7, KRTAP10-4, LAX1, LGALS7B, LRRFIP2, MACC1, MAGEB5, MAP10, MAP2K1, MAP2K4, MAPK1, MAPK3, MAPT, MASP1, MME, MR1, MRPS12, MRPS16, MTHFR, MUSK, MYF6, MYH9, MYO1B, NAPRT, NCAPH2, NFE2L1, NFKBIL1, NMI, NOP2, NPC1, NPM1, NRG2, NTRK1, NUDT2, NUDT9, OAS1, OLAH, OR56B1, ORAI1, OTOGL, OTX1, PAPOLG, PAX6, PCYT2, PDHX, PELI1, PEX5L, PFN1, PGLYRP2, PGM2, PICK1, PIEZO1, PIK3R4, PIP4K2A, PKLR, PLA2G6, PLOD2, PLXNB3, PMS2, PNPLA3, PPFIA2, PPIL3, PPP1R3G, PRAMEF12, PRAMEF6, PRKCI, PRLR, PRNP, PSMD13, PSMD3, PTBP1, RAB23, RAB7A, RABGGTB, RASGRF2, RBPJ, REN, RET, RINT1, RNF5, RNF8, ROBO2, ROCK1, RPS19, RPS3, RPTOR, RSPO3, SCNN1A, SELENOP, SEMA5B, SEMA6A, SENP2, SERPINB8, SERPINF1, SF3B6, SIX1, SKAP1, SKP2, SLAMF1, SLC25A12, SLC27A1, SLC2A2, SLC30A10, SLC4A5, SLC8A1, SMARCAD1, SMARCC1, SNX2, SNX25, SNX9, SPOCK3, SSR2, ST8SIA2, STX16, TAS2R8, TBX1, TCP1, TFPI, TGFB1, TNF, TP53, TPCN1, TPM1, TRAK2, TRMT10C, TRPV4, TSC1, TTBK1, TWSG1, TYROBP, UBA7, UBE2H, UBE2J1, UCHL5, UGP2, ULK1, UMOD, USP17L2, VIP, VPS18, VPS29, WASL, WNK3, ZBTB34, ZCWPW1, ZFYVE1, ZFYVE19, ZNF639, ZP3, ZP4

Column: mmc5.xlsx-h_all_v2022_1_Hs_symbols-Unnamed_654
Genes (266): ABCB11, ABHD10, ACAD10, ACADVL, ACE2, ACOXL, ADGRB2, AIFM2, AKNA, AMIGO3, ANAPC5, APBA1, APOA1, APOA4, APOLD1, ARAF, ARHGAP4, ATG101, ATG5, ATP13A4, ATP2A1, ATP2C2, ATP5F1D, ATP5MC1, ATP7A, BMP2, BMP4, BMP8A, BOC, BRK1, BUB1B, CADM3, CALM1, CALML5, CANX, CBX6, CCL15, CCL5, CD1D, CD74, CDC42, CDC42SE1, CDK5RAP3, CENPS, CFB, CHCHD7, CIDEC, CMPK1, CNTNAP1, COL14A1, COPS2, CPPED1, CPSF2, CUL5, CYP2R1, DCAF17, DCHS1, DDRGK1, DEFB136, DISP3, DMRTA1, DPEP3, DPYSL5, DRC11L, DRC7, EXOSC3, FBXL8, FER1L5, FEZ1, FOXP3, FZD5, GNAT3, GNG8, GPRC5B, GRHL1, GRM6, GSK3A, GZMK, H3C4, HADHB, HBB, HCN1, HECTD4, HHEX, HIPK2, HLA-G, HMCES, HMGB1, HNRNPD, HOOK3, HOXB1, HOXD4, HRAS, HSF2, HSPA1B, IFT74, IGBP1, IGFBP6, IL12A, IL1A, IL6, INHBB, INPP5D, IRF1, ISL1, ISY1, ITPR1, JAK2, KCNA1, KCNA3, KCNB1, KIF1A, KLHL12, KPNA4, KPNB1, KRT8, KRTAP10-6, KYAT1, LGALS9C, LILRA5, LRFN2, LSM10, LTBP4, MAP2K2, MAPK3, MAPK8, MARK4, MAS1, MIIP, MMP2, MMP26, MRPL48, MRPS18C, MRPS2, MSH2, MT-ND2, MXD1, MYH1, NCBP1, NFE2L2, NGFR, NME1, NONO, NPC1L1, NRG3, NSDHL, NSUN2, NVL, OAS2, OR8G3, OTX2, PCNP, PGF, PICALM, PIK3R3, PINK1, PKD1, PLA2G4C, PLAT, PLCG1, PLD1, PLK2, PPME1, PPP1R11, PPP1R12A, PPP1R1B, PPP1R9B, PPT2, PRAM1, PRAMEF8, PRKAA1, PRKAG3, PRKCD, PRNP, PROS1, PRR5, PSAP, PSMC2, PSME1, PTEN, PTP4A2, PTPRC, PYCR2, RAB1A, RAPGEF6, RARA, RASIP1, REST, RFX3, RILPL1, RIOK3, RLN2, RND2, ROBO4, ROCK2, ROR1, ROS1, RPL22L1, RPL3, RPS2, RSPO2, RTF2, RYK, SCNN1A, SCNN1B, SDCBP, SELENOK, SEMA4A, SERPINB9, SF3B5, SHB, SHROOM3, SKI, SLC38A1, SLC8A3, SLK, SMAD5, SMN1, SOD1, SOX4, SPAG4, SRPX, SSR3, STMND1, STX10, STYXL1, SUMO1, SUPT6H, SYAP1, TAS2R19, TAS2R60, TAS2R7, TBPL1, TBX2, TEN1, TFPT, TGFB2, TMEM100, TMEM38A, TMEM88, TNC, TNFRSF1A, TNFSF11, TP53BP1, TPTE, TRAF6, TRIM26, TRIM68, TRNAU1AP, TTC7A, TTN, TULP1, UBASH3B, UBE2A, UQCRHL, UTP3, VPS51, WNK2, WNK4, WNT1, WNT3A, YY2, ZBTB7A, ZFHX3, ZNF219, ZNF706

Column: mmc5.xlsx-h_all_v2022_1_Hs_symbols-Unnamed_655
Genes (264): ABCG2, ACTL6B, ANAPC2, ANAPC7, AOC3, APBB2, APOE, ARHGAP32, ARHGAP9, ATF4, ATG12, ATM, ATP2A2, ATP6V1H, AZU1, BAK1, BAX, BCAR3, BCL2, BCL2L1, BDNF, BPI, BRD2, BRMS1L, BST2, CACNG8, CALM3, CAMK2B, CAST, CAV1, CBL, CCL16, CCL8, CCN1, CD86, CDC42BPA, CDC42BPB, CHMP5, CLRN1, CXCL12, CYB5B, CYB5R1, DCD, DEFB134, DHTKD1, DIP2B, DPYSL5, DRC8, DUOX1, EID3, ENPP1, ENY2, F11R, FBH1, FBXW7, FFAR4, FIS1, GHRL, GRM7, GSK3B, GTF2H2, GYPA, GYPB, GZMM, HAUS6, HDAC2, HIF1A, HILPDA, HMGB1, HMGB2, HNRNPL, HOXB2, HOXD8, HRG, HSD17B8, HSF4, HTR1B, HYAL1, HYAL2, IER5, IFNW1, IGFBP7, IHH, IL12B, IL1B, IL2, IL33, IL6R, INO80D, INPP5B, INSL3, IRF3, ITGA1, ITGA8, ITGB3, ITPKA, ITPR2, IVD, JUP, KCNA2, KCNA4, KCNJ11, KCNK9, KLF15, KLHL1, KPNA2, KPNA5, KRT9, KRTAP10-7, LBH, LCK, LDB1, LEF1, LGMN, LHX2, LILRA6, LILRB4, LIME1, LIMK1, MAP2K3, MAPK9, MBL2, MMP12, MR1, MRPL49, MSR1, MTNR1B, MYH2, MYOM2, NAA15, NAB1, NANOGP8, NCF1, NDEL1, NFIB, NHLRC1, NKX6-1, NKX6-2, NLGN2, NLGN4X, NOS3, NOVA1, NRG4, NRP1, NSUN6, NTPCR, NTSR1, OVOL1, OXCT1, PANK1, PBXIP1, PCK1, PCLAF, PGK1, PHLDB2, PIDD1, PIP5K1C, PKP4, PLA2G5, PLAU, PLD2, PMM1, POLE3, POLE4, POU3F2, PPIL1, PPP1CA, PPT1, PRAMEF17, PRDM14, PRDX2, PREB, PRKAA2, PRKAG2, PRKD1, PROC, PSMD4, PSMD6, PSME2, PTPRC, PUS7L, RAC2, RAPGEF2, RARRES2, REEP4, RGPD3, RGS9BP, RHOA, RNASE12, RNF112, RNF4, ROCK1, RP1, RPL26L1, RPL3L, RPS3, RPS6, RTEL1, RTN4RL2, RUNX1, SCARB2, SCNN1B, SCNN1D, SERPINA1, SERPINB2, SERPINB4, SERPINC1, SFRP1, SKIL, SKP1, SLA, SLC11A1, SLC1A5, SLC22A13, SLC23A2, SLC25A33, SLC43A1, SLC6A1, SLC71A1, SLC9A1, SMAD2, SMAD7, SMN2, SOCS1, SORD, SPAM1, SPIRE1, SRP9, STAT3, STX8, SULF2, SYT10, TAS2R13, TAS2R50, TBX20, TBX5, TECR, TEDC2, TERT, TFCP2L1, TGFB3, THAP1, THBS1, TMEM107, TNFRSF1B, TP53, TPP2, TRPM8, TSC1, TSEN2, TTYH3, TUBA8, TUBG1, UBE2B, UPB1, USP11, VAPB, VPS11, VWC2L, WNT1, WNT10B, XIAP, ZBTB7B, ZYG11A

Column: mmc5.xlsx-h_all_v2022_1_Hs_symbols-Unnamed_656
Genes (266): AARSD1, AKAP5, AKT1S1, ALDH6A1, ANXA2, APC, APOB, APP, ARGFX, ARL3, ARNT, ATP13A5, ATP2A3, ATP5IF1, ATP5MC3, AXIN1, BAIAP2L1, BCL2L2, BECN1, BECN2, BLOC1S5, BMP2, BMP6, BMP7, BMPR1A, CACNG7, CACNG8, CALM2, CAMK2B, CASP9, CASQ2, CCL17, CCN1, CCNB3, CD1A, CD33, CDK15, CEACAM1, CEP290, CHRAC1, CLDN12, CLDN18, CLSTN3, CUL4A, CYP4F2, DBF4B, DDI2, DLGAP5, EMSY, ENOSF1, FABP9, FAM169A, FAS, FBXO11, FIGNL1, FXR2, GALNT4, GATC, GFUS, GPHRB, GPR143, GRM8, GSPT1, HDGF, HMGB1, HMGB2, HMGB3, HNRNPU, HOXB3, HOXD9, HS6ST1, HSPA8, HSPD1, HTR2A, IGF2, IL13, IL1RN, IL6, IL6ST, INSL3, IRF4, ITGA2, ITPKB, ITPR3, JARID2, KCNA3, KCNA5, KCNAB2, KDM7A, KDR, KRAS, KRT13, KRT18, KRTAP10-9, KYNU, LAMB1, LARS1, LIG1, LILRA5, LLGL1, MAG, MAIP1, MAP2K5, MAP4K3, MCL1, MED4, METTL3, MLXIPL, MMP25, MPDU1, MRPS23, MTHFR, MUC13, MUSK, MYH7B, MYH9, MYLK3, NAB2, NCAPG2, NDE1, NEDD4, NETO1, NFIC, NKIRAS1, NLGN2, NOS2, NOTCH1, NOVA2, NR2C1, NRTN, NUBP1, NUDT22, OAS3, OR14A2, OR8D4, ORC4, OXT, PAM16, PARP16, PBX1, PCDHB1, PCDHGB4, PDE6D, PDSS2, PDX1, PFKFB1, PGR, PI3, PI4K2B, PINK1, PLAUR, PLCG2, PLEC, PMM2, PODXL, POLR3K, POU4F1, PPP3CA, PRCC, PRCP, PRKCI, PRKCQ, PRMT2, PROP1, PRTN3, PSMC3IP, PSMD6, PTEN, PTGER4, PTN, PTPN11, PTPRD, PUS3, QRFP, RAB23, RAN, RB1, RELA, REXO4, RIMS2, RMND1, RNF185, RNFT2, RNH1, ROCK1, RP2, RPA2, RPA4, RPL36A, RPL39, RPL4, RPL9, RPS27L, RPS3A, RSPO4, RUNX1, RUNX3, S100A12, SCNN1D, SCNN1G, SDC1, SELENOP, SEMA3G, SERF1B, SERPIND1, SH3BP5, SHANK3, SHARPIN, SLC22A17, SLC23A1, SLC25A23, SLC25A39, SLC2A10, SLC39A4, SLC6A4, SLC9A2, SMAD3, SMO, SNX10, SORL1, SPAST, SRC, STK3, STRA6, STX18, SUCNR1, SUFU, SVBP, SYNGAP1, TAS2R10, TAS2R14, TBXA2R, TF, TFEB, TGFBR1, THY1, TLR7, TMEM107, TNP1, TNPO1, TPD52L1, TRADD, TRAPPC10, TSC2, TSPYL2, TUBB1, TUBB3, TULP3, UBE2D1, UBE2K, UBR7, USP50, USP9X, UTRN, VAMP2, VAPA, VCL, WDR48, WNK4, WNT2, XPO1, YTHDF2, ZFP36L1, ZNF184, ZNF300, ZNF706

Column: mmc5.xlsx-h_all_v2022_1_Hs_symbols-Unnamed_657
Genes (264): ACACB, ACTR1A, ACVRL1, ADGRB3, AGL, AGRN, AICDA, APEX1, APP, ARF1, ARHGAP11A, ASCL3, ASIC2, ATF3, ATP7A, AXIN2, BANK1, BCAS3, BMAL1, BMP4, BMP6, C3, C8G, CACNG6, CACNG7, CAMSAP3, CAPN2, CASQ2, CASR, CAVIN2, CBFB, CCL18, CCL2, CCL5, CD1B, CD38, CDKL3, CEP295, CERS2, CFC1, CFLAR, CHD7, CKAP5, CLDN10, COL14A1, CUL5, CYP4F2, DAPL1, DCHS1, DDHD1, DDRGK1, DGAT1, DNAJB9, DOCK7, DPRX, EFCAB7, EIF4ENIF1, FOXP3, FXYD3, GALNT7, GPSM2, GRPR, GSS, GSTK1, GYPB, H2AC20, H2BC1, HABP2, HDLBP, HK1, HMGA1, HMGB2, HMGN1, HOXB4, HOXD10, HPD, HPS4, HSD17B12, HSPB1, HTR2B, ICAM1, IFNA1, IFNA2, IGF1, IGFBP5, IKBKB, IL13RA2, IL17RC, IL1A, IL2, IL27RA, IL7, ILDR2, ILK, INSR, IPO5, IRF7, ISLR2, ITGA6, ITGAM, IVD, JAK2, JCAD, JKAMP, KCNA1, KCNA4, KCNA6, KCNH6, KIT, KMT5B, KRT14, KRTAP10-1, LAMB2, LARGE1, LCMT1, LGMN, LGR4, LIG3, LRP2, MAN2A1, MAP2K6, MAPK1, MAPK8IP1, MFF, MFSD2B, MKS1, MLST8, MPC1, MPST, MRPL2, MRPL24, MRPS33, MT-CO1, MTIF2, MTPAP, MYD88, MYL11, MYO1E, NAGK, NDN, NEDD8, NFIL3, NLRP12, NOS3, NPM1, NR3C1, NTF3, NUDT12, NUDT16L1, OAT, ODAM, OLAH, OPRK1, OR5F1, OSBP, OXTR, PAK6, PDE6G, PDGFA, PDPK1, PECAM1, PFKFB2, PHEX, PHF20L1, PKN1, PLA2G4D, PLAC8, PLD1, PLEKHA1, PLEKHG5, PLIN1, PLXDC1, PNN, POU4F2, PPM1D, PPP1R15B, PROK2, PSAP, PSMA1, PSMD7, PTPRA, PTPRF, PWP2, RAB1B, RANGAP1, RBPJ, RCN3, RGP1, RGS4, RHOA, RIPK1, RNF220, RP1, RPA3, RPGR, RPL5, RPL9, RPS4X, RPS6KA2, RPS6KB1, SCNN1G, SDC4, SEMG1, SERPINA4, SERPINE1, SFTPB, SLC11A1, SLC11A2, SLC12A6, SLC1A1, SLC25A37, SLC39A7, SLC51B, SLC6A4, SLC9A3, SMAD4, SMPD3, SNAI2, SNAI3, SNAP25, SOX10, SPACA1, SPATA31A1, SPG7, SPSB1, SRGN, STK4, STX18, SYN3, SYNC, TAS2R13, TAS2R14, TBX3, TGFB1, TGFBR3, TIMP1, TJP2, TMEM59, TMX1, TNFAIP1, TNFSF12, TNFSF4, TOP2A, TREM2, TRIM21, TRIM27, TRPV2, TSG101, TTI2, TUBB8, UBE2D2, ULK2, VAMP7, VASP, VIM, VTCN1, WNK1, WNT3, XAB2, ZC3H8, ZFP36, ZFP36L2, ZNF185, ZNF335

Column: mmc5.xlsx-h_all_v2022_1_Hs_symbols-Unnamed_658
Genes (264): AADAT, ABCC1, ACACB, ACD, ACKR1, ACTB, ACVR1, ADA2, ADAM15, AJUBA, ANKRD13A, APOA2, APOBEC3C, APOE, ARHGEF15, ARID1B, ARMC9, ARPC5, ASPG, ATF4, ATM, ATP2B1, ATP5MC2, ATP5MF, ATP6V1D, ATP8A2, AZU1, B2M, B4GALT4, BAG4, BAG5, BIRC2, BMPR1B, BRD7, BTNL8, CACNG6, CALB1, CALM3, CASP1, CASR, CBL, CCDC136, CCL19, CCL2, CCL3, CCR2, CD1C, CD34, CDC14B, CHID1, CHMP1B, CLCN1, CLDN8, CLRN1, COLQ, CT45A6, CUL3, CUL7, DIABLO, DMRTA2, DNTTIP2, DUSP16, DYNLL2, EFEMP2, EPB41L5, F8A1, F8A2, FADD, FBXO11, FKBP10, FOXN2, GAL, GFM2, GJA10, GPAT2, GPIHBP1, GPR173, GTF2H2C, GUCY1A1, GYPC, H1-5, HK2, HMGB3, HMGN2, HOPX, HOXB5, HOXD13, HPCA, HRAS, HSP90AA1, IFNA7, IFNK, IHH, IL15, IL1A, IL1B, IL2RA, IL33R, IL7R, INS, INSRR, IRAK4, IRF3, ITGA2, ITGB1, JARID2, KARS1, KCNA2, KCNA5, KCNE2, KLKB1, KMT5B, KNDC1, KRT15, KRTAP10-11, LAMC1, LAPTM5, LHX9, LIG4, LRFN1, LRP4, LRRC49, LSM7, LYL1, MAGED1, MAP1B, MAP2K7, MAPK3, MASTL, MBTPS2, MDK, MED21, MRPL4, MSH6, MT-CO2, MTM1, MUL1, MYH9, MYO7A, MYORG, NADK, NCK2, NCMAP, NCOA3, NDEL1, NDUFS7, NEUROG3, NFIX, NOLC1, NOX4, NPTX1, NRCAM, NT5M, NTF4, OR5AP2, OR6B2, P2RX7, P3H2, PA2G4, PARP6, PCDH8, PDE1B, PDE6H, PDGFB, PDGFC, PEDS1, PELO, PGP, PHB1, PIH1D1, PJA2, PJVK, PLD2, PLEK, PLN, PLOD1, POLR2H, POU4F3, PPP1R9B, PRKAA1, PSAP, PSENEN, PTCD3, PTN, PTPN2, PTPRD, PTPRG, RAB20, RAMAC, RAP1A, RBPJ, RFPL1, RHBDD2, RHOB, RNASE10, RPGR, RPL24, RPL5, RPL6, RPS19, RPS4Y1, RPS6KB1, RSPO3, RTN4, SAC3D1, SCEL, SCGB3A1, SDCBP, SEMA3E, SEMA4C, SEMG2, SERPINB5, SERPIND1, SERPINE2, SERPINF1, SFRP2, SFT2D2, SFTPC, SHANK3, SLC25A24, SLC27A1, SLC38A1, SLC9A1, SLC9A5, SLIRP, SMAD5, SMO, SMPD3, SNCB, SOCS1, SP1, SPTA1, SPTLC3, STAMBPL1, STX1A, STX3, SYK, TARBP2, TBPL1, TH, THBS1, TICAM2, TIFAB, TIMP2, TLR8, TOP3A, TRAF2, TREML4, TRIAP1, TRIM36, TRPV4, TXNDC5, TYROBP, UBE2D3, UCP1, VIL1, VTN, WASHC2A, WNT5A, YBX1, ZDHHC3, ZFP69B, ZNF195, ZNF580

Column: mmc5.xlsx-h_all_v2022_1_Hs_symbols-Unnamed_659
Genes (265): AAAS, ADAM17, ADAMTS14, AGPAT5, AIRE, AMBRA1, ANXA7, APBA1, APH1B, AR, ARHGEF35, ASAH2, ATAD5, ATP2B1, ATP2B2, ATP5MJ, ATXN7L3, B4GALT3, BAIAP2L1, BCL2, BMP6, BPNT2, BRSK1, C2CD4B, CALB2, CAT, CBLB, CCDC92, CCIN, CCL20, CCL21, CCL3, CCL4, CD36, CD38, CD44, CDC14A, CDIP1, CDK1, CHID1, CLDN6, CRLF3, CSDE1, CT45A1, CXCL12, CXCL8, DAZ4, DDX56, DEFB107B, DIAPH3, DND1, EGFR, ELSPBP1, EXOSC9, EZR, F8A3, FASLG, FGF18, FIG4, FZD1, GDPD2, GFOD2, GPAM, GPIHBP1, GPR132, GSC2, GUCY1A2, GUCY1B1, H2AB3, HAND1, HDAC1, HELT, HIRA, HK3, HMGA1, HMGN2, HOXB7, HPRT1, HSF1, HSP90AB1, ID1, IFNG, IGF1R, IL15RA, IL18RAP, IL1B, IL2, IL4, ILDR2, ILKAP, INPP5K, INPPL1, IRF5, IRF8, ITGA4, ITGB2, JUN, KAT2B, KCNA3, KCNA6, KCNA7, KCNQ1, KISS1R, KLF11, KMO, KRAS, KRT16, KRTAP10-2, LEF1, LILRA5, LIMK1, LIN37, LOXL3, LRP6, LSM8, LYN, LZTS3, MACROH2A1, MAP6, MDM2, MIA3, MT-CO3, MXD1, MYO1F, MYO7A, MYO9A, NAA50, NCK1, NCR3LG1, NFKB1, NIPA2, NLRP3, NLRX1, NMI, NOG, NRDE2, NSMCE3, NUDT7, NUP98, OMP, OPA1, OR52K1, OR52L1, OSM, OSMR, PAFAH1B2, PARG, PARP6, PAX1, PCK1, PDE5A, PDGFRA, PDPK1, PFAS, PIK3C2A, PIK3CA, PIK3R3, PLA2G6, PLAC8, PLEK, PLOD1, PLOD2, POGLUT1, POLR2H, POLR3D, PPP1CC, PPP2R3C, PRC1, PREX1, PRG2, PRKAA2, PRKACA, PRKAR1B, PRLR, PSEN1, PSMA3, PTK2, PTPRJ, PTPRM, PTTG1, RAB37, RAB3D, RAB8B, RAD54L, RAP1GDS1, RBP4, RGS7BP, RING1, RNF6, RNF8, ROBO1, RPL26, RPL39L, RPL6, RPL7, RPS3, RPS5, RSL24D1, RTF2, S100A7, SALL1, SCG5, SCGB1A1, SCUBE2, SCYL3, SEMA4G, SEPTIN2, SERPINB6, SERPINE1, SERPINE3, SERPINF2, SHTN1, SIAH1, SKOR2, SLAMF8, SLC10A1, SLC11A1, SLC40A1, SMAD7, SNCA, SOX6, SPINK1, SPPL2B, SPTBN1, STX3, STX4, SUMO3, TARS1, TCAP, TCF7L2, THBD, THPO, TIMP3, TMEM165, TMLHE, TMX2, TOMM20L, TP53, TRAF3, TRAF6, TRHDE, TRIAP1, TRMT9B, TRPV2, TRPV4, TXNRD2, TYK2, UBE2E1, UBL4A, UBTFL1, UGT2B4, UNK, USP9X, VASP, VSIR, VSX2, VWF, WNK1, WNK4, WNT4, WNT7A, XCL1, ZDHHC9, ZMYM2, ZNF219

Column: mmc5.xlsx-h_all_v2022_1_Hs_symbols-Unnamed_660
Genes (266): ABLIM2, ACER3, ACTN1, AIRE, AKAP5, ALPK1, ANKRD13A, ANXA1, APC, APLP1, APRT, AREG, ARHGEF7, ATP2B3, ATP2C2, ATP5F1B, ATP5F1E, B3GALT4, BARD1, BAX, BCL2, BIRC3, BMAL2, BMP4, BNIP3L, BRINP3, BTG1, BTG2, CAB39, CAPN3, CASP2, CAV1, CAV3, CCDC39, CCDC40, CCL21, CCL5, CCT3, CD1D, CD40, CDC42SE2, CDK10, CERKL, CHMP5, CHRNA9, CLDN2, CLIP1, CPSF3, CRB3, CSF2RA, CX3CL1, DEFB104B, DGKZ, DHX16, DIXDC1, DPF3, DTNBP1, ENTPD5, EXD2, FAS, FEZ1, FGF16, FZD7, GDF6, GET4, GJC2, GLIS2, GOLGA7, GPATCH3, GSKIP, GTF2H2C_2, GTF2I, GUCY2C, GYPE, H2BC21, H3C14, H4C15, HAND2, HDAC2, HES5, HIP1R, HLA-A, HLA-DRB1, HMOX1, HOXB9, HRAS, HSPD1, IGF2, IGFBP3, IL16, IL18R1, IL1R1, IL2, IL23A, IL2RA, IL4, IL4R, IL9, INSR, IRF7, IRS2, IST1, ITGA2, ITGAM, ITGB3, KCNA10, KCNA4, KCNE1, KDM5C, KDR, KIAA0753, KRTAP10-5, LGMN, LIMK2, LRRTM1, LTK, MAF, MAIP1, MAP1LC3B, MAPK8, MAPT, MAVS, MDFIC, MEF2C, METTL14, MFHAS1, MRPL39, MSC, MT-CYB, MTTP, MYO9A, MZB1, NAPB, NCSTN, NDN, NDUFA13, NDUFS7, NEDD9, NELL1, NFKB2, NOX4, NR4A1, NRAS, NRGN, NTRK1, NVL, OGT, OLA1, OPA1, OPHN1, OR2AG2, OR52I1, PARD6G, PAX2, PDCD1, PDGFA, PFDN1, PFKFB1, PID1, PIK3CA, PIK3CB, PLK1, PLOD2, PLPP7, PLSCR1, PMAIP1, POLA1, PPP1R12A, PPP1R9B, PRAMEF6, PRDM9, PRKAB1, PRKACA, PRKACB, PRKCZ, PRLR, PSEN1, PSMA6, PSMB10, PSMD8, PTPN6, PTPRR, QTRT2, RAB7B, RB1, RBM4B, RGS2, RHOA, RHOB, RNF2, ROCK1, RORA, RPA4, RPL10, RPL7A, RPN1, RPS6, RXFP3, RXRA, S100A8, SAMD4B, SBF1, SCGB1A1, SEMA5B, SERPINE2, SERPINF1, SFRP1, SGPP1, SHISA2, SLAMF7, SLC10A2, SLC12A2, SLC25A28, SLC38A3, SLC8A2, SMAD1, SMO, SNCG, SOD1, SOX17, SPATA20, SPHK2, SPP1, SPTBN4, STAR, STK26, STMND1, STX4, STXBP2, SVOP, TACO1, TACR1, TECR, TEKT3, TIMP3, TIMP4, TMEM106B, TMEM214, TP53BP1, TRIM39, TRPC5, TSPO, TUBB3, TUBB4B, TUT7, UBE2E2, UGT2B7, UMOD, USP31, USP9Y, UTP14C, VBP1, VPS26A, WAS, WDPCP, WDR26, WNK3, WNT7B, YBX3, ZBTB8A, ZC3H12A, ZFAT, ZNF107, ZNF181, ZNF205, ZP2

Column: mmc5.xlsx-h_all_v2022_1_Hs_symbols-Unnamed_661
Genes (264): ABT1, ACKR4, ADAMTS3, ADAMTS9, ANAPC4, ANGPT4, ANXA11, APBB1, APCS, AR, ARHGAP4, ATP13A3, ATP2B2, ATP2B4, ATP6AP1, ATP6V1A, ATXN7, AXIN1, B3GALT2, BACH1, BIK, BLOC1S3, BMP6, BMP8A, BNIP3, BOP1, CAMK2A, CASK, CASP3, CASR, CCDC51, CCL19, CCL22, CCL8, CD1E, CD40LG, CD46, CDC42SE2, CDK5R1, CEP135, CEP350, CEP63, CFH, CHD7, CILP, CLDN1, COPS3, CUL7, CXCR2, CYRIB, DGKE, DNAJA1, ENTPD1, EPC1, FADS6, FAM20B, FASLG, FCGR3B, FLG2, FMN2, FZD5, GDPD5, GEMIN4, GTSE1, GUCY1A1, GUCY2F, H2AZ1, H3C15, H4C14, HAS2, HERPUD2, HLA-DRB5, HMGCR, HMX1, HP, HSPG2, HTN1, HTRA1, ICAM3, ID1, IFT57, IGFBP1, IKBKB, IL6, INHA, INSIG1, ITGA3, ITGA6, ITGB2, ITGB3, ITK, KCNA5, KCNA7, KCNB1, KDM5D, KIF1A, KIR2DL4, KLF4, KLK15, KNSTRN, KRT17, KRTAP1-3, KRTAP10-8, LIN28A, LIN7A, LITAF, LRP12, LXN, LYN, MAFG, MAPK9, MATN4, MEFV, MFF, MGARP, MT-ND1, MTMR2, MUSK, MVB12A, MYCBPAP, MYO18A, NAA20, NCK1, NECTIN1, NEDD4, NEK1, NEU2, NEXMIF, NFRKB, NRP2, NSG2, NTRK2, NUDT4B, OPRD1, OR51D1, OR6A2, OTX2, PAM, PAX3, PCK2, PCM1, PCSK1, PDCD1, PDCD1LG2, PDE4B, PDGFB, PDLIM7, PFDN2, PFKFB2, PHIP, PICALM, PIK3CB, PIK3CG, PIWIL2, PLP2, PLPP5, PLXNB1, PNPLA7, POLD1, POLD4, POLR2D, PPL, PREPL, PRKAB2, PRKAG3, PRMT2, PRNP, PRPF40A, PSEN2, PSMB4, PSMD9, PTPN3, PTPRQ, PTPRS, RAB15, RBMXL1, RELA, RERE, RGS4, RIN2, RNF150, RNF4, RORA, RORC, RPL11, RPL39L, RPL8, RPS27L, RPS6KA1, RPS6KB1, RPTOR, S100A9, S1PR3, SDC4, SEC14L1, SEMA7A, SERP2, SERPINB8, SERPINF2, SERPING1, SFRP2, SGCA, SH3GL3, SH3RF1, SIGLEC1, SLC10A3, SLC11A1, SLC17A9, SLC24A5, SLC26A4, SLC30A6, SLC34A1, SLC35C1, SLC46A2, SLC8A1, SMAD2, SORL1, SOX7, SRC, STX1A, STX5, SULT1C2, TAF3, TAFA2, TCF21, TCF3, TCOF1, THOC5, THPO, THSD1, TLR3, TLR7, TMEFF1, TP73, TRIAP1, TRIB3, TRIM62, TSN, TTK, TUBB2B, U2AF1, UBE2G1, UBL5, UBQLN2, UGT2B15, UNC119B, USP8, UTRN, VAMP8, VDR, VHL, VPS9D1, WBP11, WIPF1, WNK2, WNK4, WNT2B, YJEFN3, YTHDC2, ZAR1, ZMIZ1, ZNF208, ZNF260, ZP3

Column: mmc5.xlsx-h_all_v2022_1_Hs_symbols-Unnamed_662
Genes (265): AACS, ABTB1, ACTB, ADGRB1, AKAP4, ANKRD13D, ANXA9, APCS, APEH, APEX1, APOE, AQP1, ARB2A, ARL3, ARL5C, ATP5PO, ATP6AP1, ATP6V1B1, AXIN2, B3GALT1, BAD, BANK1, BARHL1, BCL2L12, BICD1, BLK, BMPR1A, CABP4, CALCA, CARTPT, CASS4, CAV2, CAV3, CBLB, CCL19, CCL21, CCL23, CCM2, CCNB1, CD2, CD40, CFLAR, CIRSR, CLDN9, COPS4, CRIPTO, CYP4F8, DAP3, DEFB106B, DGKD, DIPK1A, DIXDC1, DLK1, DNER, DNMT3L, DPM3, DTL, EFHC2, ENTPD2, EPX, FABP9, FEV, FIGNL2, FOXA2, FURIN, FZD4, GAL, GDPD1, GPR171, GRHL1, GUCY1B1, HAUS4, HBA2, HCK, HCN2, HFE, HMGB1, HMX2, HOXC4, HPRT1, HS2ST1, HSF1, HSPA1A, HTN3, IARS2, ID3, IGFBP2, IL10, IL1A, IL1B, IL23A, IL4, IL6ST, IL7, ING4, INHBA, IRS4, ISL1, ITGA5, ITGA8, ITGB3, JAK2, KCNA10, KCNA6, KCNC1, KCNJ11, KIAA0319, KISS1, KLF7, KRT18, KRTAP1-1, KRTAP10-3, LARP1B, LDLR, LIMS2, LTB4R, LUC7L3, MACO1, MAGEA1, MAP2K1, MAP3K3, MAPKAPK2, MBIP, MCM8, MDK, MFSD2B, MIGA1, MRPS7, MT-ND2, MUTYH, NANOS1, NCF1, NDEL1, NDST1, NEDD4, NEK2, NFE2L2, NFS1, NFX1, NRP1, NTRK3, NUP155, OCA2, OFD1, OGFOD1, OPRK1, PA2G4, PAIP2, PARD6B, PARN, PAX4, PAX6, PDE3B, PDE4D, PDGFC, PDGFRB, PDGFRL, PDK2, PDZK1, PECAM1, PFDN4, PFKFB3, PI4K2A, PIK3CD, PIN1, PLA2G12A, PLXNB1, PMAIP1, PML, POLD2, POM121C, PRKACG, PRR7, PRTFDC1, PSEN1, PSMB8, PTN, PTPN11, PTPN4, PTPRC, PVR, PXN, RAPGEF2, RBM8A, RCC2, RGS7, RNF20, RNF5, ROBO4, RPL10A, RPL23A, RPL9, RRM1, S100A12, SAP30, SDC1, SDCBP, SDHD, SEC16A, SELL, SEMA3G, SEPTIN2, SERPINB9, SERPING1, SFRP4, SGK1, SKIL, SLC12A1, SLC25A22, SLC27A1, SLC39A2, SLC4A9, SLC9A1, SMAD3, SMURF1, SNAI2, SNCA, SNIP1, SOBP, SOD1, SOX17, SOX9, SPDYC, SPDYE8, SPN, SRD5A1, STX3, STXBP1, SURF4, SVBP, TAOK1, TCEAL1, TCF7, THBS1, THRSP, TIGAR, TIMELESS, TLR4, TLR8, TMEM35A, TNF, TPT1, TRIM67, TSC1, UBASH3B, UBE2G2, UBE2I, UBQLN1, UGT2B17, USP7, VAMP3, VAV1, VEZT, VHL, VIL1, VSX2, WASHC5, WNT11, WNT9B, YEATS2, ZC3HAV1, ZNF214, ZNF546, ZNF92, ZP4

Column: mmc5.xlsx-h_all_v2022_1_Hs_symbols-Unnamed_663
Genes (265): ACAT1, ACER2, ACOX2, ACSBG2, ACTL6A, ACTN2, ADIPOQ, AHI1, ALDH1A2, ANAPC11, ANTKMT, APBA3, APEH, ARF3, ARMCX3, ARRDC3, ASPA, ATP2B3, ATP4A, ATP5MC3, ATP5ME, ATP6V1B2, ATP7A, AVP, BAP1, BARHL2, BCL6, BLOC1S5, BMPR1B, BPI, BRSK1, BST2, BTBD18, C9orf78, CAMK1, CASP4, CASP6, CASS4, CAV1, CCL21, CCL24, CCN6, CD40LG, CD9, CDC20, CDHR4, CDK5RAP3, CDT1, CFB, CHP2, COQ8B, CPLX4, CRIPTO3, CROCC, CXCL6, CYP4F3, DDA1, DDR2, DEFB105B, DIXDC1, DNAJA3, DONSON, DYNC2I1, EIF6, ELP3, ENPP3, EPB41L4B, ERCC6L2, EZR, FMN2, FMNL1, FOXA1, GALR3, GCC2, GEMIN4, GOLGA5, GPR132, GPR137, GUCY2C, H2BC13, H3C14, H4C12, HDAC1, HDAC8, HECW2, HES1, HGF, HMGB2, HNRNPU, HOXC10, HPR, HSPA1B, HTR2A, HTR4, HTR5A, IGFBP1, IGFBP4, IL1B, IL1RN, IL4R, IL5, IL7R, IL9R, ILK, INHBB, IRF2BP2, IRX4, ITGA1, ITGA2, ITGB1, ITSN1, JUP, KCNB1, KCNC2, KIR2DL4, KIT, KRTAP12-3, KRTAP9-9, LAMP1, LEF1, LEP, LONP1, LRP2, LTB4R2, LTK, MAGEA2, MAP2K2, MAP3K4, MAPK1, MARK4, MBD5, MBTPS1, MDM2, MLEC, MT-ND3, MYC, MYO1G, MYPOP, NDFIP1, NDUFS7, NECAB3, NECTIN1, NEDD9, NEIL3, NFATC2, NFE2L2, NFYA, NKX3-2, NOS2, ODAM, OGT, OPRL1, OR52A5, PAFAH1B1, PAPSS1, PAX5, PCSK5, PDE4B, PDGFD, PDGFRB, PDK4, PEX5, PFDN5, PIAS4, PIGR, PIK3CG, PKD1, PKIA, PLA2G10, PLEKHN1, PLPPR4, PML, PNLIPRP2, POLE, POLR2G, PPP1R9B, PPT1, PRDM9, PRKACA, PRKAG1, PRMT1, PROX1, PRR16, PSG9, PSMD10, PTCH1, PTGR3, PTPN2, PTPRC, PTPRJ, PXDN, RAB29, RBM4, REXO4, RGMA, RHAG, RHCG, RHOC, RNF6, RPL10, RPL10A, RPL17, RPL24, RPL27, RPS7, RRM2, RSAD2, RTN4, SEC31A, SERPINB10, SERPINH1, SERTAD1, SH3GL2, SIDT2, SLC12A2, SLC25A18, SLC26A6, SLC27A1, SLC2A8, SLC4A5, SLC8A2, SMAD4, SMARCA2, SNX4, SOD1, SORL1, SOX17, SP100, SPDYE4, SRD5A2, STEAP4, STX4, STXBP2, SUMO1, SYNJ1, TENM3, TEX22, TFCP2L1, THOC5, TIA1, TIMP4, TNF, TNFAIP3, TNFSF11, TP53I3, TRAF4, TRAF6, TRPA1, TSNAX, TUBB6, TUBB8, TXN, UBE2H, UNC5C, UTP18, VCAM1, VCP, VIP, VIPAS39, WASHC2A, WDR82, WRN, ZC3H12A, ZEB1, ZFAND5

Column: mmc5.xlsx-h_all_v2022_1_Hs_symbols-Unnamed_664
Genes (266): ABCG1, ACOX3, ACTBL2, ADCK1, ADGRV1, ADI1, AGBL4, AKIRIN2, ANKS1B, APC, APLN, APOA4, APOD, ARHGAP1, ARHGAP19, ARHGAP44, ASIC5, ATP1A2, ATP4B, BIRC2, BLK, BMP4, BMPR2, BPGM, BRCA1, BTBD7, BTK, C1QBP, CABP2, CACNA1C, CALCB, CAMK1D, CAMK4, CASK, CAV1, CBR1, CCDC136, CCDC181, CCL25, CCL27, CD207, CDA, CDC37L1, CDCA8, CEP70, CLEC6A, CLSPN, CNOT2, CNOT7, COQ9, CPA4, CTSS, CXCL10, CXCL11, CXCL8, CYTL1, DCAF11, DDR2, DLL4, DOC2B, DONSON, ENPP1, ENTPD6, ESAM, ESPNL, ETNK1, EXO1, FASLG, FOXA2, FOXK2, FXR1, GDF3, GMCL1, GPR88, GPRC5B, GTF2H2C, GUCY2D, GUCY2F, H2AC1, H2BC14, H3C15, HACE1, HDAC2, HES5, HGFAC, HMGB1, HMGB3, HOXC11, HPX, HRG, HS3ST4, HSPA5, HSPB1, HTR7, IFT52, IGFBP2, IGFBP6, IL10, IL4, IL6, INHBA, INSC, IQGAP1, IRF8, ITCH, ITGA2, ITGA4, ITGB3, ITK, JCAD, KCNA7, KCNC1, KCNC3, KCNK16, KIF13A, KIF14, KIF2B, KIT, KLHL22, KRAS, KRTAP12-4, KRTAP4-6, KTN1, L1CAM, L2HGDH, LARP7, LGALS1, LRP4, LRRC10, LYN, MAGEA3, MAP2K7, MAP3K5, MAPK11, MAPK3, MECP2, METTL14, MKS1, MT-ND4, MTRES1, MYH1, MYLK2, MYO3A, NAT10, NECTIN2, NEFM, NELFA, NFATC3, NFKBIZ, NFYB, NGRN, NHERF1, NLRP2B, NPM1, NR4A2, NRBF2, NSDHL, NSRP1, NUP54, NXF2, OBSCN, OGDHL, OLFM2, OPRM1, OR51B6, PARN, PAX6, PAX9, PDCL3, PDE4D, PDPK1, PELI1, PER2, PF4, PFKFB4, PGLYRP1, PHAX, PHB1, PILRB, PIP5K1A, PITX2, PKD2, PLA2G3, POLE2, PPARA, PPP4R3B, PRDM1, PRDM2, PRKCB, PRUNE1, PSMB9, PTEN, PTPN5, PTPRK, PTPRM, PTPRN, RAB25, RAB43, RAD18, RAPGEF2, RBP4, RELN, REXO5, RHCE, RPL11, RPL38, RPL5, RPLP0, RPS3, RPS6KA3, RRAS, RTKN, RTRAF, SAMSN1, SERPINB4, SERPINB6, SERPINI1, SGCE, SH3GLB1, SHH, SIRT7, SLC12A3, SLC15A2, SLC37A1, SLC8A1, SLF2, SMAD5, SMARCA4, SMO, SOS1, SPDYE6, SPI1, SPTBN1, SSNA1, STC2, STX5, STXBP3, SULT1A4, TBX18, TCL1B, TEK, THEM5, TLR1, TMEM14B, TMUB1, TNFSF14, TNKS, TP53, TP73, TREM2, TUBA1A, UBE2I, UBQLN4, ULK2, USP17L2, USP50, VAMP1, VCL, VDAC1, VIM, VIPR2, VWA2, WASL, XRCC1, ZNF157, ZWILCH

Column: mmc5.xlsx-h_all_v2022_1_Hs_symbols-Unnamed_665
Genes (266): ACER3, AICDA, AMIGO3, ANXA4, APLP1, ARB2A, ARF4, ARL5C, ARR3, ATP2B4, ATP5F1A, ATP5MF, ATP5PB, ATP6V0C, ATP8B1, AZU1, BBS4, BCL2, BECN1, C3, CACNA1D, CACNA1I, CAD, CAMK2G, CASP5, CAV3, CCDC39, CCDC51, CCDC61, CCDC68, CCN1, CD244, CD28, CD48, CDK5R1, CDK5RAP1, CEACAM1, CENPS, CEP89, CFAP73, CHSY3, CLIP1, CNOT3, CNOT9, CPLX4, CXCL5, CXCL6, CYP4A11, CYP4A22, DCLK3, DDX21, DENND4C, DMRTC2, DNAAF2, DOC2A, DOHH, DPM3, DTNBP1, EBF1, EMC2, EPPIN, ERRFI1, EXOSC10, EXOSC5, FBXO38, FIZ1, FOXA3, GMCL2, GPAA1, GUCY2D, GUK1, H2BC8, H3C8, HCRTR1, HIP1, HMGN2, HOXC13, HPX, HRAS, HS3ST3B1, HSF1, HYAL1, IDE, IFNG, IGFBP4, IL11, IL4R, IL6, IL6R, IL7, IL9, ILF3, INPP5K, INS, INSM1, INTS13, IRX4, ITCH, ITGA3, ITGA5, ITGB4, ITPKB, JAM2, KCNA1, KCNA10, KCNC2, KCNC4, KCNJ8, KCNK5, KIF20B, KIF26B, KLHL25, KRABD4, KRTAP10-12, KRTAP2-1, LAMP2, LCMT2, LGALS3, MAB21L1, MAGEA4, MALL, MAP2K1, MEAF6, MED15, MEF2C, MEN1, MIB1, MRPL37, MRPS21, MSN, MT-ND4L, MYH2, NCR1, NDUFAF1, NDUFS3, NEFH, NF2, NFATC4, NFYC, NOD2, NOP53, NPS, NUMB, NXF2B, OGFOD1, OR51M1, PARVA, PCDH1, PCNA, PDGFB, PDPK1, PDXP, PEDS1, PF4V1, PFKL, PHF1, PIK3R3, PKD1, PKD2L1, PKP1, PLA2G1B, PMEPA1, POLR2A, POU4F2, PPM1F, PPP2CA, PRDM14, PRDM6, PRDX1, PRKAR2B, PRKCE, PRMT1, PROX1, PSMC3IP, PSMD11, PTPN20, PTPN6, PTPRC, PTPRS, PURA, PVR, RHD, RND3, ROR2, RPL11, RPL12, RPLP0, RPS6KB1, RTN4, RYR1, RYR2, S100A11, SAP30L, SCARF1, SECISBP2, SEH1L, SEL1L, SEMA4C, SERPINB13, SERPINE1, SERPINI2, SFMBT1, SH3RF1, SIX6, SKIC8, SLC12A4, SLC16A1, SLC23A2, SLC25A46, SLC2A8, SLC30A5, SLC4A10, SLC4A2, SLC8A3, SLC8B1, SMAD9, SMARCA5, SMPD1, SMPD3, SMURF1, SP1, SPHK1, SPP1, SPTBN2, SRC, SREBF1, STK16, STK33, STXBP1, STYX, SYNJ1, TAGLN2, TCIM, TERT, TFAP2E, TLR2, TLR9, TMEM120A, TNF, TNFSF13, TPBG, TPRKB, TRABD2B, TWIST1, TYRO3, UBE2L3, UBR5, USO1, USP6NL, VAMP7, VDAC2, VEGFA, VSIR, WARS1, WAS, WDPCP, WNT3A, WRN, XCL1, XIAP, XRCC5, ZBTB10, ZCCHC7, ZDHHC2, ZFYVE9, ZNFX1
